Source: Rummagene, which extracts columns of genes from supplementary tables. Genes are given as human symbols even where the study used another organism, and not in the table's order.

Genes (11): LSP1 GCSAML FUT4 GABRG1 VSTM5 ACY3 RIN2 SLC44A4 CDK2AP1 NOS1AP LAPTM5
Column: main.nxml-Table_6-Gene

Paper: PMC11004204
